Source: Rummagene, which extracts columns of genes from supplementary tables. Genes are given as human symbols even where the study used another organism, and not in the table's order.

Genes (612): TMT1B, PNCK, ADCY1, CACNA1C, PCDH1, IL1RAPL2, PTPRO, PRSS16, TCEAL7, EVI2A, LARGE1, SPINT1, TNFSF4, NUPR1, LRATD2, JAM2, IFI27L2, CSF1R, PARM1, RGS6, MCF2L, ID3, TTBK1, GRIA3, RBP4, GABRA3, MFAP4, PCDH15, PDE2A, LHB, LRRK2, TCEAL2, LMX1B, CDH20, CABP7, THBS4, RASSF6, BCAM, GAP43, RFX8, NRXN2, PCDH19, DNAH9, SLC1A2, ACP6, CITED4, C14orf132, CTHRC1, HEY2, LGR6, PLEKHS1, KRT32, DHRS2, MGP, TMEM151B, ZNF518B, CD1D, KLF17, PCSK1N, PTPRZ1, HSPA6, HEPH, ADHFE1, GLP2R, B4GALNT3, CNR1, TMEM71, PIEZO2, POSTN, TUBGCP5, TTC6, CDH6, TSPAN11, ARK2C, NTRK2, DEPTOR, AGT, CD34, SHC2, SERP2, ECRG4, GPM6B, ABTB3, SNED1, ROR1, TTPA, MFSD2A, CDH7, ALDH1L2, PSD, LSAMP, DRP2, CPZ, TMEM255A, RIPOR2, COL17A1, TP63, WNT5B, KCNK5, LRRTM2, ERAP2, PDE6G, GYPC, PCK1, EGR3, CA8, PLXNA4, PKP3, MYH14, SSX2, RGS11, CTSV, CSF2, KCNN3, CCDC120, NFASC, ACP5, SOX21, WNK2, FEZF1, NHS, CLEC18A, SMIM10L2A, ERICH3, FST, PIK3CG, RAB11FIP1, SUSD2, MPZL3, SLC37A1, SLIT3, FMN1, PAPLN, LOC102724560, MMP14, COL5A3, NLRP1, UBE2QL1, BASP1, SULT1C2, FAM180A, LAMC2, SYT12, GRIA4, LAMC3, PADI4, RTL9, MMP10, TNFSF15, TNFRSF11B, BAALC, RSAD2, STXBP6, ERC2, PTPRQ, PDE9A, PLPPR4, PLPP7, PTPRK, SOX3, TMEM92, KIRREL3, SYNDIG1, EREG, ZNF208, COL13A1, SLITRK6, PDE5A, PTX3, HS3ST2, CPXM1, DCAF12L2, CPM, C1orf162, IFITM1, ASTN2, ARHGAP27, SSX2B, SORCS1, CATSPERQ, CAPN6, NOG, ESM1, BOC, FAP, ADAMTS20, KCNK13, GDF5, EMILIN2, DUSP6, BMP7, NEFL, PLXDC2, CCDC85A, THSD7B, IPCEF1, FAXDC2, ELAPOR1, WT1, SPINK5, GPR143, CLIC2, RANBP3L, FAM20A, TMEM98, ARHGAP24, ROR2, SEMA6D, AQP1, GRIN3B, SPRY1, PRKCQ, CAVIN2, PNMA5, NRTN, COL15A1, ALDH2, CTNND2, SLC43A2, STAC2, ETV1, OSR1, SLC52A3, PCDH17, WDFY4, FIBIN, MAL, KCND3, IL17RD, FAT2, CDYL2, ACTA2, NOTCH3, RASD2, PRND, ADAMTS14, CSAG2, ATP8A2, CACNA1D, PDE3A, TMEM158, KCNH7, MYOM3, GDF6, CPA6, HPD, CLDN9, GPNMB, S100Z, NPAS2, KRT19, RARRES2, TIPE3, KRT13, TENM1, DNAI3, PGF, WSCD1, RAD17, QNG1, SH3GL3, ACKR3, HTR7, BMP8B, PARP15, GRIK2, ZNF707, TMCO6, DHRSX, AP1M2, NWD2, ACTG2, NME5, PLPPR5, TRABD2A, STMN2, ANXA8L1, AGBL1, CGB3, IDO1, SEMA5A, CTTNBP2, SIGLEC15, DDIT4L, ADGRF1, LGR5, EGR2, DENND2C, SLC43A1, SYT15B, IRX6, FRRS1, CSDC2, PCDHB11, IQCN, DLX4, XDH, TLE2, FOXL2NB, HHIPL1, GGT5, CHST1, CTXN1, PCDH10, C11orf87, PTHLH, NDST3, SLC44A5, PRKCZ, TBXAS1, PCDHB6, DNER, ANXA8, COBL, VWA1, EBI3, ARHGEF4, KLK6, GTF2H2, FAM78B, KRT16, LAMA3, CALB1, ANO1, PARVB, CEMIP, TBC1D21, S100B, FBN2, PCDHB8, MAGEA2B, ST6GALNAC5, PCDHGC5, KRT6B, C1R, KCNC1, CHRDL1, MMP7, THNSL2, CLCA2, CAMKK1, SEMA5B, PDGFRA, SERPINI1, RADX, TGIF2LX, FLNC, STEAP1, KCNK3, IGSF9, SLC38A11, EML2, MAP3K7CL, TMEM37, GDF15, COL9A3, SFN, GPC3, FMO3, ZNF488, ST8SIA4, KCNJ3, SLAIN1, ARHGEF5, HSPB8, TSPOAP1, KCNJ10, LRP1, GSTM3, LOC102723996, SEZ6L2, BEX1, SLC16A14, SNAI1, SYTL1, WNT7B, SNCG, BCL2, CADM3, ZDHHC15, ANKRD65, FGF18, RPL39L, TPPP3, LPAR1, SOX18, HAS2, TRHDE, RNF43, CARD6, MTSS1, MAGEA2, PTCHD4, SYNE3, KIAA0040, KANK4, ROS1, PADI2, CGB8, VWA2, CALY, MNX1, MAGEA1, PASD1, SORCS2, EPHB1, ABCB4, RASGEF1A, SLITRK4, CASQ1, SLC14A1, SH2D5, FN1, NR3C2, CD180, CT45A10, DCHS2, RAC2, TMEM270, TRPV3, CLEC11A, LCTL, NHLRC4, CCDC3, ELN, APCDD1, CAPS, CGB5, DRD2, C1S, RAET1L, NCF2, NKAIN3, ADAMTS15, LDB2, SLPI, PI15, BMP4, DRD1, ENTREP2, FBLN5, CECR2, NHSL2, RNF144B, PODNL1, SPAG17, ISYNA1, SOCS1, PPM1H, NR1I3, HPN, F13A1, ST8SIA2, C5AR1, SOX6, PKIB, SNAP25, AFP, ANPEP, COL2A1, CARS1, PRKCG, HAP1, SPON2, LTBP1, PGCKA1, PPP2R2C, BCO1, POU3F2, CNTN1, BDKRB2, RASSF10, CPNE5, LIMS2, CSAG3, PCDHGB1, H2BC11, SHROOM2, ARHGAP36, PPP2R2B, ANKS1B, NOX4, SERPINE2, RCAN2, COLEC12, ALX4, BEST3, MFAP5, SNCAIP, STYK1, LUM, SPTSSB, CPED1, CRYBG2, ZNF536, STPG1, CPNE4, C4B, COL12A1, CUX2, LAMP5, HECW1, CFAP206, TMPRSS2, ROPN1, STMN3, TMCC3, CADPS, GALC, COL14A1, BEST1, ADGRA2, SLITRK2, NGFR, MYCL, CDNF, TLL2, S100A2, SERPINA5, CDO1, CHRNA9, CELF6, TMEM132B, DGKG, MAGEA6, INHBE, PLD5, MCTP2, SPOCK3, TCP10L, MYO15A, DLGAP1, CLIC5, NPY1R, PAPPA, KIF21B, RGS8, GPX3, FOXL2, FAIM2, NSG1, ANKRD29, SCN4B, FRMPD3, WNK3, SHISA9, DCN, TMOD1, ZNF626, SNTB1, EHF, CHI3L1, ICOSLG, NAP1L2, DMKN, TIE1, CRYBA2, ANO5, NCAM2, NDST4, NELL2, RHOU, RNF112, BEAN1, SGCD, ZBTB7C, PAK6, ANXA2R, PRSS35, MLC1, BICDL1, CFH, ATP8B1, CGREF1, NPM2, ELAVL3, GGNBP2, ACKR1, CYP2J2, IL11, TINAGL1, PTGER2, SLC26A9, PAGE5, SLC15A1, ARHGAP20, RUNX3, MYO1D, CA12, AJAP1, KRT15, SELENBP1, KCNK2, IQCJ, SEMA3E, NOS2, KLHDC8A, ID2, PARP8, ACACA, KCNH3, ADA, MMP9, TIMP3, GFAP, GALNT18, NPNT, ZC4H2, XAGE1A, KRT17, ADAMTS18, FBLN1
Column: 44321_2025_287_MOESM3_ESM.xlsx-U251_DEGs-symbol

Genes (1403): TNFRSF1A, ELF4, PLEKHA4, MACROH2A2, SPIB, MYT1, IL21R, CATSPERB, PLA2G2A, MARCO, KCNQ2, CELF3, KCNK2, ABCC8, MMP11, GPR84, LTBP1, DPY19L1, HP, PRKCE, DLL3, GAD2, ICAM4, LRTM2, RGS1, STAB1, ADAM8, ATP13A5, PLTP, ITGB3, SLITRK2, CABP1, MET, ADAD2, CNTNAP5, SHANK2, GBP2, CPA4, SYT16, GPR22, GLIS1, GLIS3, KIF12, KCNJ3, BTBD17, ELF3, CYP26B1, GALNT12, EDN3, C1QL3, KCNIP4, CLCF1, IL11, BHLHE40, TCEA3, LTBP2, DTHD1, TNFRSF9, OPALIN, AQP9, FPR1, GRIN2C, COL3A1, SCNN1B, CFAP61, COL1A2, NCAN, CSRNP3, MCF2L2, IGFBP6, TMEM61, CALY, NT5C1A, NEUROD1, HSPA6, ENPP6, CHST4, COXFA4L3, CNTNAP2, RALYL, GREM2, CDHR4, GLRA2, TNFRSF11B, TCF15, PYGL, RIMS2, OR14I1, FKBP5, DSCAML1, MYBPH, FANK1, ONECUT2, PDE10A, WASF1, PSORS1C2, COL6A1, ADAM12, HCLS1, NSG2, AMER2, PCDH7, ZNF217, BCL3, LRRC7, PRICKLE3, PRR29, ALPK1, CXCL1, AFF2, THEMIS2, MYOT, AKR1B10, RAPGEF4, CHRNA4, GABBR1, SEMA3D, LILRB1, TMEFF2, CD300LG, PAPLN, SLC17A7, KIRREL2, PRKG2, CLEC4D, TNFAIP2, CELSR1, HLF, CCR2, TENT5B, COL20A1, PTPN22, ARHGAP9, APOBEC3D, LCN10, EFEMP1, B3GALT2, LHX3, ANKRD7, COL6A2, VWA5B1, REM1, AOX1, RBM47, FGF13, GNAL, TMEM233, ZMYND10, PI3, PLEKHS1, RUNDC3B, S100A2, CNTN4, DNAH11, ATOH7, EREG, FLRT1, ESR2, AK7, DISP3, VWA3B, SECTM1, MAP1LC3C, MBOAT1, GPC4, HK3, CXCL2, CDCP1, SAA2, PLP2, FPR3, ZBTB42, LOXL4, PROS1, ESRP1, APOBEC3C, S100A4, ANKRD53, ADGRG2, STEAP4, CACNG7, FSTL4, ADAM11, TNFAIP3, CCDC40, CA10, C1QA, BNC2, KCNA2, DAZ3, PLPPR1, ZC3H12A, RFLNA, GDAP1L1, MMEL1, CRYBA2, CIMAP1B, ATP8A2, IRX2, APOBR, BCL2A1, DNAI3, S100A10, C1QL2, TGFBI, SCRT1, CD300E, PCSK5, SFN, HTRA4, SLITRK4, MTTP, CHI3L1, EPHA1, FRRS1, GCNT1, GPR171, RERGL, WSCD2, SIGLEC7, DCAF12L2, FBXO32, CLASP2, PIM1, MAN1C1, FNDC5, FCGR2B, PLIN2, NYAP2, ADGRB3, PDLIM1, MSR1, ANXA2R, ZNF556, SPAG17, GPR82, ARK2C, LRGUK, SCG3, GPR45, IL10RA, SMOC1, GRIA2, TNFSF14, NKAIN3, GATA3, NFATC2, SPTBN2, TACSTD2, MT2A, PHACTR3, NEFL, C1QB, PTGER3, CHRM1, SLC39A14, NANOS3, DCDC2, UBQLNL, CIMAP3, SELL, SYNC, CEBPB, KCTD4, GPR12, VDR, NKX2-5, NAT2, SPAG4, ZNF257, RUNX1, SYN3, ZNF208, CDK5R2, GABRB3, MAK, TRPC7, LOXL2, DUSP26, F7, HMX1, LCN2, KLRC3, SIGLEC14, PCSK1, PPBP, DNAI1, RBP3, TNFRSF1B, KLRC2, CHI3L2, KCNA4, LAIR1, RAB3C, DNAAF19, ETNPPL, AMER3, CTSW, GNG4, BDKRB1, UNC5D, ST6GALNAC2, QNG1, CISH, DRC12, C6orf141, VEGFA, VCAM1, RYR2, PDZRN4, CDH9, SLC16A3, TUBA1C, MMP17, GALNTL6, NRIP3, CD99, TRAT1, PAK5, SYNPR, MCUB, SPP1, PSORS1C1, CA12, NRXN1, LBP, RCAN1, NTN4, PTPRR, PRSS3, SNORC, MLPH, SLAMF6, RIPOR3, P2RY6, RCOR2, KIF21B, KCTD16, INSM2, MVP, HFM1, ANGPTL4, CSPG5, CSMD1, BOK, TLR2, GNA15, ANKRD34C, CCR5, CHD5, PLCXD2, ATP6V1G2, DRC7, VAX1, PGAP4, OSM, PDLIM4, SLIT1, GNG13, MXRA5, LRRC25, ANPEP, ECM2, FRRS1L, DLX3, CARD16, HTR5A, LEP, ZNF536, PTPRU, SHF, DACH2, ABCC12, KCNK4, RDH10, HTR2C, ANXA1, GJB2, LMNTD1, FGF9, RASL11B, ERAP2, HRH3, IGFN1, LMX1B, CTLA4, F13A1, PDZK1IP1, LRRIQ1, RTN1, CXCL14, PTPN7, CXXC4, KLRC4, TNR, CASP12, DOK6, BCL7A, SAA1, PPP1R16B, CCL7, SERPINI1, LAX1, NPM2, EMP1, THSD7A, FAM81B, ZNF492, PEG3, ARSJ, ITGA3, IL1RN, DGKB, NPTX1, DCT, CD300C, LATS2, NOD2, SULT4A1, CHRM2, KY, GPX8, NFE2L3, CPNE5, ITPR3, LGALS12, PLEKHA7, BRSK2, SH3GL3, KLHDC7A, RASL10A, FPR2, CXCL6, CD96, PLPPR3, DMRTA2, CDH18, ASIC4, NUDT11, KCNB2, G0S2, SLC1A1, SNAP91, VSTM2A, PSD, GABRA1, GULP1, WDR38, WWTR1, S100A12, PLEKHN1, GJD2, SIGLEC9, SPEF1, MSTN, CDH20, COLEC12, NPPA, ATP2B2, DIRAS3, IL2RA, OLFM3, CSMD3, GRID2, SHISAL1, PPP1R3B, KHDRBS2, RAB36, PLAAT4, MAP3K6, DYRK3, RGS7BP, HTR1D, SNX20, KIF26A, ANKUB1, CAVIN1, CFAP91, TMEM158, EPHA6, CR1, C6orf118, KCNJ9, FOSL1, STMN4, DLGAP1, ADGRA1, LRRC61, SEZ6L, TLX1, IL18RAP, FOLR1, BCAN, PAX1, CHGA, JHY, FBLL1, DMBX1, CELF4, KCNH8, NALCN, FCGR2C, FAM20C, FXYD6, KCNN4, MAPK4, SLA, TMEM132B, TNFRSF12A, ARL4C, IBSP, CA9, KCNH4, BIRC3, NEFM, DCC, CSF2RB, TREML2, FXYD7, CCL2, GRIN1, OPCML, RARRES2, HPD, COL13A1, ITGB5, CSF1, RAB38, C2orf80, HAS2, TNNT2, ITK, NALF1, H2AC25, UNC13C, CD74, RXFP1, STOML3, ADAM29, C20orf203, C1RL, ZC3H12B, KDELR3, CTSC, CALHM6, CTXN3, TRPC5, SERPINA5, ZFP36, PPFIA3, SLC11A1, DNAJC22, ATP6V0A4, CHRNA9, KCNC2, NRSN1, VIPR1, NLRP6, FNDC11, MGST1, PACSIN1, CDKN1A, HOXA1, FBP1, RIMS1, HCAR1, C1R, FBLN7, HES2, EFHC2, LRRC8E, FAP, LRRTM2, CD163, FHAD1, SERPINE1, STC1, NRP1, LILRA6, ZNF578, ADAMTS20, TLR8, ASB5, KCTD8, ADAMTS14, EPHB4, SAMD9L, HBQ1, SLITRK1, TCAF2, SLC25A43, MUC1, FLNA, MS4A4A, ALDOC, CA7, RAB3A, PABPC1L2B, DMP1, MGAT5B, EVPL, ALOX5, LMNA, OLIG2, CALN1, METTL27, NUAK2, CIMIP5, CLDN23, COL11A2, PLAAT5, HECW1, SMIM43, RESP18, GPR83, UBD, HTR1E, TMEM150B, RPRM, ZNF804A, DCX, FYB2, CEBPD, NECTIN4, CTNNA3, ZNF488, F11R, SRPX2, SYNGR3, APOBEC3F, SNCG, SOCS3, DAB1, CFB, OPRD1, SLC6A13, SLCO1A2, CCL5, GABRA3, PAX7, MMP1, C1QTNF1, AEBP1, UBE2QL1, P4HA3, KRT16, STEAP3, GBP1, PPP1R36, TNC, PRLHR, FAM163B, CFAP100, CFC1B, ELAVL4, CLECL1, RANBP17, TFPI2, ADGRG3, PGA3, KCNJ12, IL1B, CPZ, LYPD6B, LNX1, WDR93, GZMK, GALNTL5, SCUBE1, CATIP, LRRTM4, RLBP1, HES5, TP53TG3B, KCNMB1, INA, SLAMF1, PCDH15, E2F8, CSDC2, CFD, GPR65, BDKRB2, USH1C, NEUROD2, GABRD, HOATZ, PVALB, RPH3A, PCP4L1, FOS, GSC, CCDC102A, GPR132, ELAVL2, GPR39, CCK, BATF, SCN3A, FBXL16, ADAMTS2, GPR26, MICALL2, SDK1, HSPB3, F3, EVA1C, SGMS2, FCGR3A, KRT80, SLC16A10, TMCO4, PCDH11Y, CCDC33, SFTPC, CRB2, IL2RB, TOM1L1, SDC4, TCIRG1, IL10, GBP3, DENND2D, DNAI4, AJAP1, SOHLH1, SLAMF8, HKDC1, UNC13A, GAD1, KCNJ15, FGF8, FCGR2A, HCN1, OLIG1, IL7, TMT1B, SYP, CD2, HCAR3, FZD7, KCNIP2, ANO9, MYO1G, AGBL2, DLG2, ADAMTSL4, FEV, RSPH4A, MS4A14, HRH1, CAPS, TRIM67, CLEC2L, GYG2, GDF10, WNK2, GALNT14, GRIA4, PLB1, NETO1, TAGLN2, RPRML, TAFA2, CIITA, CACNA2D2, SYCP2L, RNASE3, CRHR1, EDN2, NCF1, SCRT2, JPH4, DNAH9, KCNE1, DNAJB13, ADM, CAV1, SCNN1A, GFPT2, THBD, LAMB1, DAAM2, NXF3, CD300LB, ACTL6B, GBP5, DUSP9, GLP1R, RETN, VWA5B2, CFI, CGREF1, MAP3K19, LAMP3, PWWP3B, SLC2A5, GABRQ, COL22A1, CCL20, NR0B1, FAM86B2, HMGA2, COL4A1, FAM20A, NEURL1, CXCR3, KCND2, SCNN1G, TNFAIP8, NFKBIZ, SERPING1, ABCA13, SCN5A, CKMT1A, ATP1A2, C1S, WAS, ST6GAL2, CCDC170, SHISA3, APCDD1L, CFAP77, STX1B, TAGLN3, SLITRK6, NAMPT, ARHGAP44, ST6GALNAC1, SNAP25, SLC2A10, BAAT, CFAP96, AARD, CACNG3, VSIG4, PCDHA12, DYNLRB2, LRRC15, CD7, CCL13, ETV7, OMG, GABRB2, PTX3, PLCB1, SDC1, OSMR, DENND1C, PDCD1LG2, TYRP1, CD274, MYCBPAP, LRRC18, FSTL5, ITGB4, PRSS35, MDFIC, EFCAB5, SLC26A8, ORM1, KIF5A, MAOB, ERBB3, ITGB2, THBS1, GABRG2, RIMS4, CPAMD8, TAFA1, FOSL2, IL36B, FABP6, ISM1, CNTN1, FCGBP, VIPR2, ALOX15B, PRF1, CBLN2, EFCAB10, SH2D2A, VGLL3, MMP16, MMD2, SLC47A2, LRAT, TEC, CD68, FGF14, ST14, CD70, CD72, NMUR2, C2, LRFN5, FCN3, STXBP5L, NKAIN4, ANO3, GLRA3, ACAP1, CFAP126, C7orf57, CLDN4, ACRV1, IL1R1, CHRNA2, FERMT1, MAST1, ARSI, LILRB3, MC4R, PTGS2, GALNT5, CSTA, PCDH20, SPAG1, HOXB6, CACNG2, RBM46, RAB26, NXPH1, FCER1G, BEX5, MCHR2, SLC17A8, KLF17, GRM4, PDYN, FAM133A, KIAA0040, NKAIN1, LILRB2, RUNDC3A, SLC5A12, CLVS1, PDIA2, VWA3A, CEACAM1, MYOF, GEM, PIRT, ADAMTS19, SDR16C5, ITPRID1, LRRTM3, KYNU, KCNB1, IL6, SCUBE3, GDF6, C5orf46, ADGRE1, PCDH11X, BICC1, MAFB, INHBB, APOL1, RIPPLY2, TENM1, ALOX12B, SLC17A6, LHX5, FBLN5, NWD2, GALNT9, EIF4E1B, SAMD11, PODNL1, CAPG, MAP2, CATSPER1, ANG, SMPX, DCAF4L2, MYO7B, UGT8, MT1A, SAPCD2, SERPINA1, PRSS23, SPHKAP, XKR7, TTC12, LINGO1, KCNQ5, SLC30A3, VIP, ADGRB1, SUSD2, IL1RAPL2, SYN1, LUZP2, TFCP2L1, PCSK2, DOC2B, HTR2A, ITGA2, HAMP, GRM7, TNFRSF13C, CXCL3, HAS3, MMP14, FADS6, PRRG4, GAPT, S100A9, AREG, NDST4, DGKI, LOXL1, TRHDE, SMPD3, ZNF560, ARHGDIG, CTSZ, SUSD5, RFX2, MT1H, BCL11A, HMOX1, PAPPA, RIBC1, TUBA8, CAMSAP3, FGF12, SNX10, OSCAR, ASXL3, P2RY8, LGALS3, CDH7, DRAM1, FGF17, PTH2R, GABRA2, ACSS3, VSTM2B, IFITM3, HCAR2, ATCAY, ZDHHC22, HTR6, KRT7, ARSD, HTATIP2, IGFBP3, ALDH3B1, ALOX5AP, MACROD2, ATRNL1, DPP10, NCALD, TREM1, CFAP184, ZNF98, TPPP3, MAL2, IL1RAPL1, CFAP53, MORN3, CD109, EPHB1, KLRK1, TYMP, CADM2, CAMP, CHRDL2, DNALI1, AHNAK2, RAB27A, CRYM, SOD2, PLAU, IL1R2, SYT1, VENTX, DUSP1, GPR61, DNAAF6, CELF5, ARHGAP30, GRM3, NRGN, PAQR9, DDIT4L, NLRP12, CASZ1, SOCS1, TPP1, SSTR1, CXCR4, CACNA2D4, CFAP73, ITGAM, IL22RA1, DOK3, IL7R, VWA2, GPR17, TMEM196, ATP6V0D2, GNG3, ST8SIA6, MAP3K8, SLC43A3, FAM181A, SLC6A7, ESM1, SLPI, SLC8A2, CFAP161, CEACAM4, FAM177B, COL26A1, C5AR1, PDE2A, SSTR2, PRRG3, LRIG3, IQUB, LYZ, KCNN1, FOXJ1, SHD, IER3, DNAAF3, CHRNB2, FBLN1, SLC67A1, ZNF474, MDGA2, P3H2, CBLN1, S100A8, COL14A1, RASSF9, SCIN, ACCS, CDH8, COL6A3, RTN4R, HPCAL4, SCGB1D2, FCAR, WDR86, GDF15, CFAP58, POU4F1, ELFN2, ALDH3A1, CHAD, SPATA31C1, SLC6A17, HAL, GPR141, CAMKV, MCEMP1, MME, ZNF676, POU2F3, PSTPIP1, LAMP5, PRKCZ, CALHM1, BSN, LPAR4, SPOCD1, AGAP2, PLCB4, RTP5, TRPM8, B3GNT9, IFI30, CASKIN1, CYP19A1, SAA4, SLA2, KIT, SAGE1, CFAP43, CD3E, GCKR, ADGRE2, CCL18, KLHL1, LRRTM1, GADD45B, IL18R1, PDE1A, BEX2, DNAAF1, FNDC9, LMTK1, LIF, CPLX2, KRT75, ZIC3, LILRA3, SH2D4A, C1orf162, HTR1A, ASGR2, JPH3, DPYD, TLCD3B, TPRG1, CKMT1B, CIBAR2, IL15, TEX26, C1QTNF4, CDK5R1, KCNK9, TAC1, SOX8, NKD1, LKAAEAR1, MSN, CACNA1I, ICAM1, DRC2, CUX2, VAV3, KCNG4, FEZF2, NDRG1, TMEM151B, C3, COL8A1, CYP4X1, CFAP107, RTN4RL2, MS4A6A, SHISA7, EPS8L2, PGA5, CFAP141, CACNA1B, SLC2A13, EMX1, RSPH1, RARRES1, PDPN, IL33R, LCN15, CSF3, SERPINA3, COL1A1, NFAM1, TCIM, LRFN2, CD44, EMP3, MRC1, KCNH5, PLAUR, CLEC5A, ITM2A, RSPH10B2, CYP27C1, SPATA22, KCNT1, ZFP36L2, AFAP1L2, MPPED2, NALF2, ATP1A3, C6, PLP1, ROPN1L, LILRA5, PABPC5, TTC9B, EFEMP2, RNASE4, CDH12, PABPC1L2A, TEKT1, LRG1, SIRPB2, CP, LCTL, XKRX, CD3D, KCNA1, ACP3, CFAP54, PLA2G5, RIN1, BACE2, EPCIP, TIMP1, RPS6KL1, ABCC3, DRC1, SLC34A2, CPLX1, DOK2, ANXA2, CYTIP, POGLUT3, HR, SIGLEC10, IQSEC3, GFRA1, SYT13, TC2N, SYN2, GPRC5A, NECAB2, TEX29, TDO2, BEX1, HSPB1, ARPP21, PPL, GABBR2, MEDAG, HILPDA, CXCL5, SLC25A21, TRIM56, TSLP, SALL4, PODXL2, CLEC2B, ICAM5, LMNTD2, ADRA1D, SVOP, PRKCG, CASP5, CD14, LTF, GDPD2, S100A11, LAMA3, EVC, PNOC, VIM, LOX, KCNS2, FAM110C, SLC1A6, DNAH5, ZSCAN1, NNMT, PTPN5, CFAP144, DYNLT5, HFE, COL8A2, MT1E, MMP7, ATP8A1, CCN1, HAPLN1, NEU4, HSD3B7, SYT2, DYNLT4, MRC2, LCK, TMEM270, IL13RA1, TXLNB, ANKS1B, EPHA10, GPR21, VASN, JUNB, DLK2, CFAP45, NUP62CL, SLC16A14, CIMIP6, SYNPO, CRHR2, CAMK1G, C1QC, CDSN, FLNC, CXCL8, RNASE2, NLRP11, BEND4, EVC2, RGR, TMEM132D, UPP1, RAB33A, B4GALT6, AMPH, B4GALT1, DEPP1, COL5A1, SPATA17, EGF, CNTN3, KCNMB2
Column: 44321_2025_287_MOESM3_ESM.xlsx-TCGA_DEGs-symbol

Paper: PMC12423323
